Paper: PMC11549423
Source: Rummagene, which extracts columns of genes from supplementary tables. Genes are given as human symbols even where the study used another organism, and not in the table's order.

Column: 41538_2024_333_MOESM1_ESM.pdf-0-No_1
Genes (11): C6 C12orf57 PLAC8 C9 C7 C2 C5 BBS9 SUPT20H C3 C4A

Column: 41538_2024_333_MOESM1_ESM.pdf-11-W19
Genes (6): C2 C5 C6 C3 C7 C4A
